Paper: PMC7463791
Gene lists read by software from the paper's tables and supplementary files (Rummagene). Names were converted to human gene symbols, whatever the organism studied; row order is not kept.

Column: cancers-12-02000.nxml--HGNC_Symbol
Caption: between RD and non-RD HGSOC, 18 m/z values could be assigned to 13 proteins (**Table 1**)  Receiver operating characteristic (ROC) curve analysis reveals a prognostic protein signature for early-stage HGSOC. Significantly differentially expressed proteins in primary tumors of patients with recurrent compared with no-recurrent disease are listed (overexpressed, AUC values > 0.6, and underrepresented < 0.4, p < 0.0001)KRT9ACTBCOL1A2RPL37AHIST1H2BNANXA1CALD1APOA1TUBBHIST1H2BKHIST1H4ALMNA
Genes (12): APOA1, TUBB, CALD1, ACTB, H4C1, RPL37A, H2BC15, ANXA1, H2BC12, COL1A2, LMNA, KRT9
